Source: Rummagene, which extracts columns of genes from supplementary tables. Genes are given as human symbols even where the study used another organism, and not in the table's order.

Genes (9): C5AR1 CADM1 CD14 CD19 CD5 IL3RA PTPRC SIGLEC1 THBD
Column: EJI-55-2250325.nxml-Table_4-Antibodies

Genes (8): C5AR1 CD14 CD19 CD5 IL3RA PTPRC SIGLEC1 THBD
Column: EJI-55-2250325.nxml-Table_6-Antibodies

Genes (8): CD14 CD19 CD207 CD40 CD80 CD86 PTPRC THBD
Column: EJI-55-2250325.nxml-Table_11-Specificity

Genes (8): AXL CD19 CD207 CD5 IL3RA NCAM1 PTPRC THBD
Column: EJI-55-2250325.nxml-Table_19-Antigen

Genes (12): C5AR1 CD14 CD163 CD19 CD40 CD80 CD83 CD86 FCAR HAVCR2 PTPRC THBD
Column: EJI-55-2250325.nxml-Table_30-Specificity

Genes (9): CD14 CD163 CD19 CD40 CD80 CD83 HAVCR2 PTPRC THBD
Column: EJI-55-2250325.nxml-Table_38-Specificity

Paper: PMC11739683
